Paper: PMC10836311
Gene lists read by software from the paper's tables and supplementary files (Rummagene). Names were converted to human gene symbols, whatever the organism studied; row order is not kept.

Column: oyad230_suppl_supplementary_tables.xlsx-Supplementary_Table_2-Unnamed_16
Genes (31): ATPAF1, BTBD9, C12orf56, CACHD1, CD58, DOK6, EIF2B3, EYA3, FAF1, FGGY, GFPT2, GNB1, HPDL, HSD11B1L, ILRUN, KIAA0319L, KLHL27, MAN1C1, MTOR, NFRKB, RAD54L, SNRNP40, ST3GAL3, TDRD10, TESK2, TOE1, TP53, ZBTB20, ZMPSTE24, ZNF706, ZSWIM5
